Source: Rummagene, which extracts columns of genes from supplementary tables. Genes are given as human symbols even where the study used another organism, and not in the table's order.

Genes (101): C3, C4BPA, F5, VWF, TF, TTN, GSN, LAMB1, A2M, MUTYH, SOD3, CLU, C2, C4BPB, PSMA1, PSMA7, C4A, THBS1, KRT2, LMX1A, SCN2A, PROS1, CA2, C9, CFI, FASN, F2, FGG, FBN1, PIGR, PCSK9, CPQ, ALB, APOA4, PSMB2, PLG, C1QC, HPX, VTN, C5, PSMB4, F10, PSMB6, MASP1, HSPA4, C1R, APOA2, AGL, TTR, GC, C1QB, MBL2, C8B, LBP, LAP3, EEF2, KLKB1, S100A8, CFP, MASP2, KNG1, F9, PSMA3, ARPC2, APOE, HP, PROC, HBB, ARF4, HABP2, FLNA, APOB, PSMA5, C8G, AGT, APOA5, PSMB1, C8A, CFB, BHMT, PSMA6, RNASE4, FGB, APOA1, KRT1, F13A1, XDH, PSMA4, FGA, CPS1, TPM4, TUBB, CP, C1QA, PSMB5, PSMB3, TPM3, GANAB, CLEC11A, PLEC, COLEC10
Column: 41467_2021_26302_MOESM4_ESM.xlsx-差异蛋白详情表-KO_Name
Caption: profiles of plasma sEVs from TBI and sham rats (Fig. 6a and Supplementary Data **1**)  Supplementary Data 1

Paper: PMC8519911
